Source: Rummagene, which extracts columns of genes from supplementary tables. Genes are given as human symbols even where the study used another organism, and not in the table's order.

Genes (7): MSH5 C6orf47 WHR1 BAG6 PRB3 GPANK1 CLIC1
Column: Table_6.xlsx-Supp_5_Raw_data-var; Table_6.xlsx-Sheet1-var; fpls-14-1261323.nxml--Code
Caption: the 13 sorghum varieties. Raw data obtained from the field trails are available in **Supplementary 6**  Click here for additional data file

Genes (8): WHR1 GPANK1 CLIC1 MSH5 STEAP2 PRB3 BAG6 C6orf47
Column: fpls-14-1261323.nxml--Var
Caption: G2 > G6 > G9 > G13 > G4 > G5 > G7 ( **Table 6**)  Mean values, IPCA scores, and stability indexes for yield across all environmentsIPCA1G1G2G3G4G5G6G7G8G9G10G11G12G13

Paper: PMC10642804
